Paper: PMC8755735
Gene lists read by software from the paper's tables and supplementary files (Rummagene). Names were converted to human gene symbols, whatever the organism studied; row order is not kept.

Column: 41598_2021_Article_4683.nxml--Symbol
Caption: a favourable disease evolution (Fig. 1, Table 1). A total of 81 samples from **2**  Proteins differentially expressed between critical and non-critical patients at 10% of false discovery rate (FDR)Adjusted p valueARNTLIGHV4-34OAFIGHV2-26B2MIGLV6-57IGLV3-25IGHG4PKDREJCOG5VASNIGKCJCHAINSP9CFDIGLC2IGHV1-8OAS3APOC2IGKV2D-24CD14IGLV1-51IGHG2KRT6AIGLV7-46FETUBTFALBIGFALSHPGSNAPOA1APOC3FGAHGFACIGHV3-35C1RLGCCFBA1BGKNG1LCAT
Genes (29): A1BG ALB APOA1 APOC2 APOC3 B2M BMAL1 C1RL CD14 CFB CFD COG5 FETUB FGA GC GSN HGFAC HP IGFALS JCHAIN KNG1 KRT6A LCAT OAF OAS3 PKDREJ SP9 TF VASN

Column: 41598_2021_4683_MOESM1_ESM.xlsx-Critical_vs_NotCritical-Unnamed_2
Caption: We evaluated data from **1**  Supplementary Information 1
Genes (253): A1BG A2M AARS2 ACTB ACTC1 ADIPOQ AFM AGPS AGT AHCTF1 AHSG ALB ALDOB AMBP ANG APCS APMAP APOA1 APOA2 APOA4 APOB APOC1 APOC2 APOC3 APOC4 APOD APOE APOF APOH APOL1 APOM ATRN AZGP1 B2M BASP1 BCHE BLVRB BMAL1 BTD C1QA C1QB C1QC C1R C1RL C1S C2 C2orf92 C3 C4A C4BPA C4BPB C5 C6 C7 C8A C8B C8G C9 CA1 CA2 CAT CD14 CD5L CEP68 CFB CFD CFH CFHR1 CFHR2 CFHR4 CFHR5 CFI CFL1 CFP CLEC3B CLU CNDP1 COG5 COL18A1 COMP CP CPB2 CPN1 CPN2 CRP CST3 CYP1B1 DAG1 DBH DCD DDAH1 ECM1 EFEMP1 ELANE ERN1 ESS2 F10 F11 F12 F13A1 F13B F2 F5 F9 FBLN1 FCGBP FCGR3A FCN2 FCN3 FETUB FGA FGB FGG FGL1 FN1 FTL FTSJ3 GAPDH GC GGH GPLD1 GPX3 GSN HABP2 HBB HBD HBG2 HEATR1 HGFAC HP HPR HPX HRG HRNR ICAM1 IFT140 IGF2 IGFALS IGFBP2 IGFBP3 IGL IGLL1 IGLL5 IL1R1 ITIH1 ITIH2 ITIH3 ITIH4 JCHAIN KLKB1 KNG1 KRT1 KRT10 KRT14 KRT16 KRT17 KRT2 KRT5 KRT6A KRT9 LBP LCAT LCP1 LGALS3BP LILRA3 LPA LRG1 LUM LYZ MASP1 MASP2 MBL2 MMRN1 MST1 NAV2 NCAM1 NT5C3B OAF OAS3 ORM1 ORM2 PCBP3 PCDH17 PCOLCE PCSK9 PF4 PGLYRP2 PIGR PKDREJ PLG PLTP PON1 PON2 PON3 PPBP PPP4R3A PRDX2 PRG4 PROC PROS1 PROZ PSMB1 PTGDS PTPN4 PZP QSOX1 RASA4B RBP4 RCOR2 S100A8 S100A9 SAA1 SAA2 SAA4 SCN2B SEL1L2 SELENOP SELL SERPINA1 SERPINA10 SERPINA3 SERPINA4 SERPINA5 SERPINA6 SERPINA7 SERPINC1 SERPIND1 SERPINF1 SERPINF2 SERPING1 SHBG SLC13A3 SLC4A1 SP9 SPP2 SVEP1 TEX51 TF TFRC TGFBI THBS1 TIMP1 TLN1 TMTC1 TMTC4 TTR UBR1 VASN VCAM1 VGF VTN VWF ZNF587B

Column: 41598_2021_4683_MOESM1_ESM.xlsx-Treated_vs_NotTreated-Unnamed_2
Caption: We evaluated data from **1**  Supplementary Information 1
Genes (233): A1BG A2M AARS2 ACTB ACTC1 ADIPOQ AFM AGT AHSG ALB ALDOB AMBP ANG APCS APMAP APOA1 APOA2 APOA4 APOB APOC1 APOC2 APOC3 APOC4 APOD APOE APOF APOH APOL1 APOM ATRN AZGP1 B2M BASP1 BCHE BLVRB BMAL1 BTD C1QA C1QB C1QC C1R C1RL C1S C2 C2orf92 C3 C4A C4BPA C4BPB C5 C6 C7 C8A C8B C8G C9 CA1 CA2 CAT CD14 CD5L CEP68 CFB CFD CFH CFHR1 CFHR2 CFHR4 CFHR5 CFI CFP CLEC3B CLU CNDP1 COG5 COL18A1 COMP CP CPB2 CPN1 CPN2 CRP CST3 CYP1B1 DAG1 DCD DDAH1 ECM1 EFEMP1 ERN1 F10 F11 F12 F13A1 F13B F2 F5 F9 FBLN1 FCGBP FCN2 FCN3 FETUB FGA FGB FGG FGL1 FN1 FTL GAPDH GC GGH GPLD1 GPX3 GSN HABP2 HBB HBD HBG2 HEATR1 HGFAC HP HPR HPX HRG IFT140 IGF2 IGFALS IGFBP2 IGFBP3 IGLL1 IGLL5 IL1R1 ITIH1 ITIH2 ITIH3 ITIH4 JCHAIN KLKB1 KNG1 KRT1 KRT10 KRT14 KRT16 KRT17 KRT2 KRT5 KRT6A KRT9 LBP LCAT LCP1 LGALS3BP LILRA3 LPA LRG1 LUM LYZ MASP1 MASP2 MBL2 MST1 MYT1L NCAM1 NT5C3B OAF OAS3 ORM1 ORM2 PCBP3 PCDH17 PCOLCE PF4 PGLYRP2 PIGR PKDREJ PLG PLTP PON1 PON2 PON3 PPBP PPP4R3A PRDX2 PRG4 PROC PROS1 PROZ PSMB1 PTPN4 PZP QSOX1 RASA4B RBP4 S100A8 S100A9 SAA1 SAA2 SAA4 SCN2B SELENOP SELL SERPINA1 SERPINA10 SERPINA3 SERPINA4 SERPINA5 SERPINA6 SERPINA7 SERPINC1 SERPIND1 SERPINF1 SERPINF2 SERPING1 SHBG SLC13A3 SP9 SPP2 TEX51 TF TGFBI THBS1 TIMP1 TLN1 TMTC1 TMTC4 TTR UBR1 VCAM1 VGF VTN VWF ZNF587B
